Source: Rummagene, which extracts columns of genes from supplementary tables. Genes are given as human symbols even where the study used another organism, and not in the table's order.

Genes (45): FAM43A, LEMD1, AKR1B10, SEMA6D, CHRNA9, ASNS, CRNN, RGCC, KRT15, NWD2, SERPINA1, SFRP1, CTH, SLC40A1, RFLNB, CYFIP2, CYP2C18, AGR2, NQO1, COL4A2, CBS, S100A12, STC2, ECM2, SP4, IGFBP5, CRIP2, ODAPH, ALDH1L2, DHRS9, CARD16, ARG1, HAL, TGM2, KRT19, KLK6, KRT13, SVBP, SLITRK6, UCP2, CSPG4, LAYN, SLC16A14, FCGR3B, CRIP1
Column: nihms-303969.nxml--Symbol
Caption: members were up-regulated in Sp1-silenced NHK cells analyzed by gene profiling. As shown in **Table 2**  KLK family members are up-regulated in Sp1 silenced keratinocytesSp1 siRNAKLK6KLK10KLK12KLK8 /// KLK9KLK8KLK5KLK7

Genes (6): KLK5, KLK6, KLK10, KLK12, KLK7, KLK8
Column: nihms-303969.nxml--Gene_name

Paper: PMC3193562
